Paper: PMC5399971
Gene lists read by software from the paper's tables and supplementary files (Rummagene). Names were converted to human gene symbols, whatever the organism studied; row order is not kept.

Column: f1000research-6-11363.nxml--Name
Caption: NCBI BLASTx search, mapping the contig to mitochondrial protein sequences from Necator americanus (see **Table 1**)  mtDNA gene regions.Predicted gene features from the Nippostrongylus brasiliensis mitochondrial genome. Stop codons that end in hyphens (-) are completed by the addition of polyA sequenceCOX1COX2l-rRNAND3ND5AT-richND6ND4Ls-rRNAND1ATP6ND2CYTBCOX3ND4
Genes (12): MT-ATP6 MT-CO1 MT-CO2 MT-CO3 MT-CYB MT-ND1 MT-ND2 MT-ND3 MT-ND4 MT-ND4L MT-ND5 MT-ND6
